Paper: PMC9426012
Source: Rummagene, which extracts columns of genes from supplementary tables. Genes are given as human symbols even where the study used another organism, and not in the table's order.

Column: 12943_2022_1642_MOESM5_ESM.xlsx-table_2-Unnamed_1
Caption: toward mutual exclusivity (P = 0.030, Log2 odds ratio = − 0.679, Supplementary Table S**5**)  Additional file 5: Supplementary Table S5. The correlations between the mRNA levels of S6K1 and other PI3K/AKT/mTOR pathway genes in the breast cancer cohort of the TCGA PanCancer Atlas, using data from the cBioPortal
Genes (17): FOXO3 MLST8 PDPK1 FOXO1 AKT1 MTOR RHEB PTEN TSC1 PIK3CA PIK3R1 PIK3R2 TSC2 AKT1S1 RPTOR AKT2 RICTOR

Column: 12943_2022_1642_MOESM1_ESM.docx-0-Supplementary_Table_S1_List_of_target_region_genes_in_the_1021-gene_panel
Caption: Plasma DNA from 36 patients with MBC was analysed using a customised panel of **1**  Additional file 1: Supplementary Table S1. List of target region genes in the 1021-gene panel
Genes (202): CDK12 BSG CDH18 BTK CACNA1A ATAD2B CCNE1 SPOUT1 ABCA8 ANKRD27 CAPRIN1 EMSY ARAF CCND2 CASQ2 CHEK1 BRWD3 TIGAR ADAMTS12 ADD2 CASP8AP2 ANKRD30B CDK11A ASXL2 ARFRP1 ABCF2 CDH26 CCT3 BMAL1 BBS9 AHCTF1 ALDH1A3 ATP10D AQP12A ADAMTS20 ABCB7 CLINT1 BAP1 BRCA2 AP1B1 ABCA10 CDKN2B ACTL6B CDK4 CECR2 BRCA1 CD1E CACNA1E BCL2 COL1A1 CCDC17 ALK CCND3 AP3B1 CDS1 BRSK2 APMAP CDK19 ANKRD30A BCAS1 ANO2 ATG9B BRF1 ASH2L C19orf38 C9orf43 ADAMTS16 BRAF BMPR1B CD274 ACOT11 ANKRD36B AGMAT ARHGEF7 CARS2 AKT2 ATP6V0A2 ANKRD13D CNOT3 BCR CEACAM20 CNTN5 CHD3 CHI3L1 ATP10B APC ADAM33 ATR CHD4 AKR1C1 AKT1 CSN3 CD9 ATP12A AXL CNKSR2 CELA2B NOL4L APLP2 ARHGEF1 COL6A5 CDKN1A CDK8 CNTNAP3B ACER2 AR CATIP ANK2 CBL CNTN4 LSMEM1 AP1G2 CD99 CDK13 CNOT4 ASTN1 C1QA ACSL1 CLEC16A ALDH2 COL19A1 CDH1 ALG5 CDK18 CDK14 APPL2 CATSPER2 COL16A1 ACE ACP3 COL4A5 CD300LF AKR1B10 CASP8 ARPC4-TTLL3 CDKN1B BAX AMOT CNTN1 ATP2C1 AGTPBP1 ACSM5 ARFGAP1 COASY ADAMTSL1 CCT6B FIRRM CCDC159 ATP8B2 CARS1 AURKB ANKRD28 CADM2 C1S ATXN2 BRD2 CPA1 GOLM2 ADAMTS5 ADAMTS19 COL14A1 ATXN7L2 CGN KASH5 ABL2 CCND1 CHEK2 AURKA CNTNAP5 ABCC8 BTRC CACNA1D CD5L BLOC1S1 ADAM23 CAMKK1 CLCN7 CDK6 ABL1 CNGB3 CDKN2A CRTAP BRD4 APAF1 BTNL3 BCL2L11 ACSS3 ARHGAP40 AKT3 AK5 CBFB CBX4 BCAS2 CDH24 BRD3 C1orf35 ATM COL25A1 CISD3 CHD6 ALX4 ARHGAP35

Column: 12943_2022_1642_MOESM1_ESM.docx-0-Supplementary_Table_S1_List_of_target_region_genes_in_the_1021-gene_panel_1
Caption: Plasma DNA from 36 patients with MBC was analysed using a customised panel of **1**  Additional file 1: Supplementary Table S1. List of target region genes in the 1021-gene panel
Genes (202): DEPDC4 CRYBG3 FAM13C GAB2 COL6A6 CSPP1 EFCAB6 FRG2B FCGR3A CTCF GMDS EYA4 FRMPD4 CTSF DDR1 HDAC1 ETV6 DNAJC9 DUOX1 COL4A6 CPSF3 HAAO CYRIB BRINP3 EXOC5 DDX24 EEF1A1 DZANK1 FRG1 GATA3 DNAH5 CYRIA EIF4H FAH HGF FMNL3 EDN1 HNF4A EPHB1 EXOC6 FAM114A2 HCN1 ERBB3 EXTL3 GRIK2 HAUS6 FCGR2B EPHA2 COL26A1 FAM177B FGFR1 DDR2 DNMT3A HECTD4 FCGR2A HLA-DRB5 FOXA1 DMXL1 ADGRD1 GLYR1 GALNT13 ERBB2 CYP2A13 FSD2 GLB1L3 CTNNB1 ERBB4 GIPR DOCK11 EPS8L3 ADGRA3 GABRD LARGE2 FGFR2 GFRAL FNDC4 EFNA5 FOLH1 DPP4 F8 GAB3 GUCY1A1 EXOC4 DCST1 HSPA12B DMD DIAPH1 DGKK EPHA3 FLT3 HRAS DDB1 FLT4 FBXW7 FOXJ2 FDCSP GIGYF1 AGO2 FUNDC1 FATE1 EZH2 HECW1 DHDDS FAM131B CYP4A11 GUCY2C HID1 FBN2 DNTTIP1 DHCR24 ELL3 FLNC FLT1 GNA11 HPS3 FAM135B EIF1AX HDAC6 HMCN1 DNAH9 FNIP2 GNAS EXOC7 GAD2 GPAT2 EIF2B5 HPS4 H3C2 MICU3 FSHR HLA-DRB1 DDX3X FMN2 HDAC4 ENTPD6 FRMD4A F9 DCLK2 ADGRD2 FAM3A ERG EPB41L4B FAT1 EFCAB5 GOLGA4 FAM86B1 EFCAB7 GPS2 ARHGAP45 DYSF HAP1 DNAJC11 ELAVL3 FGFR4 DNAH10 DPP10 EIF3I GKN2 HECW2 GINS4 CSNK1E ADGRG5 FGFR3 FASTK MROH2B GALNT14 GNAQ FLOT2 CTNNA2 ECHDC1 GPATCH2 DRGX EIF3E DHX9 FLCN CYP3A4 ERCC1 ENPP2 EGFR FUBP1 DMXL2 FLT3LG DOCK3 DOT1L HOMER2 EPHA5 FANCC FOXL2 HAUS5 DLST ESR1 CYTH4 DKC1 ESD EIF4ENIF1 GRIA3 FRMPD2 EPB41L2 FAN1 ETNK2 CTIF GNPTAB

Column: 12943_2022_1642_MOESM1_ESM.docx-0-Supplementary_Table_S1_List_of_target_region_genes_in_the_1021-gene_panel_2
Caption: Plasma DNA from 36 patients with MBC was analysed using a customised panel of **1**  Additional file 1: Supplementary Table S1. List of target region genes in the 1021-gene panel
Genes (203): NFE2L2 KCNAB2 LILRB3 ITGA8 LRP1B MAPKAPK3 MYH8 NCF2 KIF26B NOS1 KCNH6 MAP2 ITPR1 KRT9 LILRB4 INHBA IL13RA2 MCL1 IL7R KIR2DL3 NAT10 KIFAP3 MYO3A LRRC7 NF1 NBPF10 LMAN1L MTM1 MS4A1 KIAA1191 CARMIL3 MAPK1 IKBKE KEAP1 MTTP MORC1 RUBCN MDGA2 NUDCD2 KCNQ2 NOTCH1 MYL6 NRXN1 NF2 MYH9 KDM4A ITM2A IDH1 IGSF9 MSI1 KRAS NLGN3 NOTCH3 IMPG1 MAST1 MYH2 ITFG2 NIPBL NOTCH2 MBIP IGF1R MPL INPP5J LRP4 MID1 COL9A1 JAK1 MLH1 MAPK3 MLPH DRC11 KTN1 MYCBP2 NLRP4 MYH4 METTL14 LIPN ADGRL3 KLHL1 MRPL24 KIFC1 JAK2 MUC5B NAV3 MYH15 MAP3K1 NCOR2 LTBP1 MICALL1 NTRK1 METTL5 ITIH1 IDH2 ITGA9 CEMIP MAP2K4 MAP2K2 LRRC72 KLHL14 LUC7L2 LETM1 NBPF1 KIT MAP2K1 LRP2 ITPKB MAEL ITLN2 MYB MAP4K1 MAGI1 KLK1 MUS81 MYBPC2 MEFV LRBA NEK5 MSH3 IL27RA NARF MLH3 TMEM94 KIF13A IL11RA KIAA0319 NELL1 NTM MTA2 IFT172 MYL5 KIR3DL3 KIF1B LMBR1L MYC MYOM1 LRRFIP2 COL5A1 NACAD IRS2 L3MBTL1 LPCAT4 MSH6 NCKAP1 INPP4B NUP205 CRACDL MRPL1 MORN1 HYDIN IBSP CPSF6 NTRK3 MCOLN2 MRPS18B KRTAP5-5 JAK3 KMT2C LUZP4 MED23 MET MDM4 LCT NOTCH4 LRSAM1 MBTPS2 ELP1 MITF MIER2 KIF5B LCN10 KRT2 LRRC2 NMI MAN2A1 NRAS LRRD1 MYLK2 MSH2 MDN1 KDM6A MDM2 NOP2 NLRC3 MTOR MYD88 KMT2B LCTL MED12 CSF1R IL1RAPL1 NRXN2 MAPRE3 NT5C3B LGALS13 KDR NOS2 NCOR1 TMEM131L MCF2L2 MTR HSPD1 LARP1 MGAM

Column: 12943_2022_1642_MOESM1_ESM.docx-0-Supplementary_Table_S1_List_of_target_region_genes_in_the_1021-gene_panel_3
Caption: Plasma DNA from 36 patients with MBC was analysed using a customised panel of **1**  Additional file 1: Supplementary Table S1. List of target region genes in the 1021-gene panel
Genes (201): RREB1 PTPRM PRKX POLRMT RPL36A ROS1 PDIA5 PREX2 SLC13A3 OSBPL10 RBMX POTEG RB1 PTGES3L-AARSD1 SCN3A PDRG1 PSMC6 PCNX2 PTPRA RNF43 SLC26A3 PSTPIP1 PIWIL1 RAB6A RAB1B SF3B6 PIK3R2 PDCD6 SF1 PTPN11 SI SGIP1 PSMB1 PIP4K2C PPP4R4 RAF1 PTCD3 PLOD3 PARP4 PREB RPTOR RAB3GAP2 SHISA4 POM121L12 PHACTR3 PRKAG3 RELN COPA PRKAA1 PDGFRB SGK1 SEC14L4 SELP RAC2 PIK3CB OBP2A PDK1 PPIL2 PPEF1 RET POLR3GL PSG5 RFX3 SGCZ PIP5K1C COP1 RERE PEX6 SLC25A30 SERPINA7 SEMA6A PTCH1 PPP1R17 RPUSD4 RHEB NXF1 RPS6KB1 PIK3CA RPL22 OVCH1 SIM2 PKHD1 NWD1 CRKL SLC25A1 QRICH2 POLDIP2 PCYT1A PTPN13 PLAC8 PPDPF SH2D3A PDGFRA OTOGL PTBP3 OBP2B POLR2J PPFIBP2 RARB PI4KB PDE1C PMS2 NUTM1 NUP210 PRKN SGPL1 RYR2 OR4C6 SEH1L PLCB4 SF3B3 OR6F1 RASEF RNF215 SETD2 SCN10A RHOA SAG PCLO REC8 RALBP1 PSMC4 RAPGEF2 RRP7A RUNX1 PMS1 SLC17A8 PLK2 OBI1 SH3BGR PAGE1 PGAP1 PRSS1 SIK3 PHYH RCC1 PALB2 PAEP SH3PXD2A SCN7A REG1B SAGE1 SF3B1 PLXNA1 PRKACA PSMB5 SDK2 PHF20L1 ROCK1 SAFB2 PACS2 PCK2 CSMD1 PRUNE1 RPS6KA1 PDE4DIP PTCH2 PRRX1 SAMD8 SIDT2 PYHIN1 RBM6 PQBP1 RYR3 OCA2 PDILT RUNDC3A PTEN PRKCD SCN9A PLEC PABPC4 RARA PPA1 PRKDC OTOA OR5L2 OR2T4 PTPRD HACD3 SLC17A6 PSG2 SEC24B COL5A2 PDE2A P4HB PTGS2 PIK3R1 PCSK5 PKD1L2 POLR3B PCNT PLCZ1 SIM1 POLE PSIP1 PKLR SETD1B OR4A15 RPS5 RICTOR

Column: 12943_2022_1642_MOESM1_ESM.docx-0-Supplementary_Table_S1_List_of_target_region_genes_in_the_1021-gene_panel_4
Caption: Plasma DNA from 36 patients with MBC was analysed using a customised panel of **1**  Additional file 1: Supplementary Table S1. List of target region genes in the 1021-gene panel
Genes (201): XPO5 UCK2 TSKS UCHL3 VPS13A TRIM58 TYK2 ZNF385A TBP TPH2 COPG1 VSIG4 SMO TMEM132D VILL CFAP251 TGM5 TRIP11 TTN TBX15 TMX3 UBASH3A TBC1D21 TMEM145 SLC4A4 USP12 VEZF1 WDR72 SUPT5H TEX35 TNFSF4 TBX3 TRIM51 TBC1D5 USP45 TGDS SSBP3 ST6GALNAC1 WSCD2 SLCO5A1 SLC43A1 ST18 USP48 STAT6 TGM2 COL5A3 ULK3 UNC13A ZNF512B ZFC3H1 TSGA10 TARBP1 XPO1 ZSWIM8 TBX22 SLC8A1 SLC38A12 SORCS3 THBS2 XPO4 TNN STX3 SULT1A4 STAT3 ZNF687 STK11 ZNF711 STAT1 TMEM247 WLS TUBGCP5 WAS TPCN1 TUBA3C WASL VHL ZNF804B TFDP1 TLE1 ZNF143 TRIML1 TCP11 XRCC1 SLC45A1 THSD7A TSLIG1 WDR62 UNC5D TERT U2AF2 U2AF1 VEGFA TMC2 TBC1D1 TSR2 STAG2 TAF1B UMOD TYRP1 TNS3 CFAP44 ZNF614 TBC1D3 SYCP2L SMTN SPPL3 TNNT1 SPINT1 SPAG16 TP53 SLC5A1 SLC6A5 TBL1X ZNF563 SYK VIT TJP3 SRC SYNJ2 SLC38A5 TMEM120B TIMD4 TRIM33 TMEM87A SRRT ZDHHC11 UGT8 TNR TSC2 TIMP3 SLC38A4 TP53BP1 UBE2Q1 ZNF350 THEM5 STK31 ZNF414 ZAP70 XBP1 SLC35B2 TMED8 SLC30A5 TCF20 SPATA13 VAV1 TMPRSS2 SLC35B4 TRIO TPTE WDR44 TRPC5 TUBGCP4 THSD7B UBE4B SUPT6H SYNE1 TMEM80 SSH2 WWP2 SMARCB1 ZMYM4 SMARCA4 TPMT TIMM44 SNTG1 SPPL2A THOC1 TNFAIP6 ZC3H7B SLC2A2 CSMD3 SPTA1 TESC TAF6 WDTC1 USP39 VPS33B SYNE2 TRMT112 TRUB1 UNC13D STK11IP TEK SLC4A10 TTF2 SPART STAT4 ZC3H13 SPRED1 TCF4 TLL1 USP34 ZFR ZNF541 TSC1 TMTC4 TOP1 ZNF705B ZNF705G TSPAN12 CRTAM

Column: 12943_2022_1642_MOESM7_ESM.xlsx-RPKM_of_all_diff_genes-Supplementary_Table_S7_The_list_of_significantly_differentially_expressed_genes_in_S6K1-depleted_MCF-7_cells_revealed_by_RNA-seq
Caption: were identified, with 486 genes up regulated and 340 genes down regulated in S6K1-depleted MCF-**7**  Additional file 7: Supplementary Table S7. The list of significantly differentially expressed genes in S6K1-depleted MCF-7 cells revealed by RNA-seq
Genes (582): GTPBP6 RENBP ARRDC3 H2AC13 STRA6 C3 TFF1 CTSF H2BC9 JADE3 HEYL FADS1 ATP6V0A4 AREG LOXL1 THAP10 LRP1B NYNRIN LRRC4 TMEM169 LTBP1 PLBD1 SFT2D2 H2BC21 PZP GOLGA6A CEP78 RAB6C ST8SIA6 KLF2 PTPRQ CA14 H4C5 CENPH ADORA1 NEXN SYT15 TMPRSS4 SH3TC2 TGM1 RETREG1 CYP4V2 MACROD2 TGFBR3 COL6A6 DDAH1 STON1 TGFBI EID2B GBP3 CLSTN2 COL28A1 ACAP1 LHX6 SELENOP PTPN21 GOLGA8R TGM2 ANGPTL8 H3C6 LGI1 MLKL PAQR8 DNAAF11 ECHDC3 PLA2G3 CCDC80 THBD ANGPTL4 EFNA3 ANKRD2 IQCN GAL ZMYND19 CARNMT1 HPSE CKLF PRPS2 PCLO NOS3 CREG2 NME1 KCNF1 ARHGAP45 TNFRSF18 DCTN6 KLHL4 H3C10 PLCB2 ID1 SLC1A2 CCDC88B PTK7 ULK1 EGLN3 LXN TRPV4 NETO2 RGS6 ARPIN WDR5 CD8A CKLF-CMTM1 CEACAM5 RABGAP1L ZNF365 CYP51A1 ASB9 GOLM1 CYSRT1 PSORS1C1 ST3GAL1 SPTBN5 KLF8 KLF7 SCIN DGKG BRDT ANKS1B GRAMD1C NVL ZNF345 PYCR1 H2AC17 FHIP1A MATK ASCC2 CTSK MALRD1 GOLGA8O RHOB SMCO4 DLX1 AQP3 RPL39L SLC17A7 SLC45A4 COL5A3 PDLIM7 BMP7 FOS B3GNT3 MYBL2 GPM6B ZNF91 CARD9 PTCH1 TMEM40 STON1-GTF2A1L FXYD4 FAM184B GLO1 MBNL2 SIX2 PAQR4 TOR4A DUSP4 KDM6B DDIAS CDK14 HES2 PALM2AKAP2 RERG RASD1 ABCC5 PCDH10 FAM174B SPATA18 SACK1A TDP1 PLA2G4F PTPN14 GOLGA8Q SMIM2 YRDC EIF4EBP2 PPP2R2B RUMY3 ATP8A2 CAPN8 CORO1A SINHCAF KIAA1614 MYORG AGR2 MAOB NBPF20 PWWP3B ST3GAL3 BSG RIMS3 TACC1 HIVEP2 CAPZA2 CHST3 EPHB6 TMEM121 MAFB ENPP5 TMPRSS13 FREM1 ZMAT1 FBLIM1 CRISPLD2 GPR155 COL9A3 CDSN NFATC4 KRTCAP3 KPNA5 COL4A5 SFTPD BLNK SDR16C5 UGT2B15 GLOD5 MYH3 ABCA12 TPM2 DNAH3 TESK2 RPS6KB1 CRB2 ZCCHC3 H2AZ1 TCAF2 ECE1 KLHL31 CFAP210 ITPKA GPNMB RAB29 FLT4 CHDH EDARADD FAM234B CKS1B CHST11 NEB PCP4 SPRY4 PARP8 EIF2S3B CTBP1 LY6E ZNF117 GINS3 IRF6 KIF1A SDHAF2 SGSM1 PLEK2 DSN1 SWT1 GPR132 ACCS CHCHD10 PADI4 GDPD2 LCA5 CERCAM ZNF385A TMC4 FUT9 WNT2B BZW1 POLR2A PNKD FERMT2 NMNAT3 VTCN1 ASPHD1 GAPDHS TENM3 PHLDA1 PGM5 RIBC2 PCNX3 MRPS18A HS6ST3 ZSCAN30 TBX4 UPK3BL1 LEPROTL1 CERS4 C2orf92 C4orf46 HPDL DUSP6 HMGA1 STAMBPL1 CEMIP2 ACOT11 HHEX CYP2J2 RPP30 PPFIBP1 FBXO17 RUMY2 DNHD1 FAM78A RCN1 SHROOM1 BTBD1 IRX5 VPS29 HDGF SUSD2 SULF1 YBX2 ZNF704 BIN1 RCOR2 NPY1R DPF1 COP1 LY6D KHNYN HTRA1 LRRD1 SERPINA5 ADCY5 SPTB LRP1 GPR158 KLK11 AQP11 ETV4 KRT81 HNRNPAB SNAP23 TRIM17 APOBR DNAJC28 CLYBL ZNF527 SLC4A10 NCR3LG1 LPCAT1 HPGD YWHAH ACKR4 ANKRD36C SEMA6B BNIPL NPAS2 CABCOCO1 ERBB4 CPXM2 SH2B2 PTTG1IP STARD13 CENPV SLC38A7 NDRG2 EIF2S3 SULT1A1 C3orf52 KRT83 RYR1 ABCA3 WNT9A CALCR RASSF2 RUNX2 A2ML1 CBLN3 DUSP7 NXNL2 SMKR1 LRRC49 SOX9 ANKRD36 SLC26A2 TMC5 ZIC5 SLC8A1 MSX1 SPARCL1 IGDCC3 ZNF112 SLC45A3 RIPOR1 KCNJ8 CCDC69 PRX BRINP2 POLR2E RHCG CTNNA3 ALDH1A3 ETV5 KIF3B FRAS1 NME9 GPX2 CLEC7A CTHRC1 UBALD2 H2BC26 TSKU NPNT FCGR1A ST3GAL5 HCAR1 CTDSPL RRP36 SYCE2 PARD3B SMIM30 NMD3 RSPH9 CCDC180 AOX1 MALL TYRP1 PLEKHO1 TMEM250 CCDC146 ABCC10 CDC45 FRMD4B PRRT2 ZBTB32 XYLT2 CYP1A1 DNLZ CHRNB4 SPTLC3 KIAA1217 H2BC18 KRT7 MCM5 FSIP2 KRT86 RAB3B KCNC3 GNB4 GPRIN3 PBX4 PCSK2 SNTA1 KALRN APBA1 MCM7 WSCD1 LINGO1 LRRC37A3 EGR1 ELF5 FKBP7 ST6GALNAC4 SLC24A3 MYADM LGALS9 CYRIA ZNF429 ANXA6 PPARG PRKAB2 PEAK1 MAP2 NUTM2A ARSA FABP6 NAALADL2 CDH18 GALNTL6 PTGES AATF SAPCD1 PLCB4 COL17A1 VPS13C COL4A6 CDR2L TENT5C NPR3 TGFA AKR1B10 COL6A3 ZNF616 PLEKHA4 MYEOV OTULINL VSTM2A ATOH8 STX12 SCN8A PLEKHB1 ZNF836 ADAMTS19 H3C12 P2RY6 SLC36A1 NRARP S100P CTIF DYNC1I1 GSTM4 NAT10 XG COL21A1 SCNN1A H2AC20 TTC7B ACTA2 ESPN ARHGAP24 H4C16 ARL4A AMZ1 IFITM10 MAPK9 ETNK2 SDK2 PCDHB4 FREM2 TEX14 ASCL1 CCDC83 SOCS2 CDIN1 FUT4 TCHHL1 RBP1 FBN2 IL17RE NELL2 TRIM21 STMN3 H2AC8 PYCARD CDH26 VWA7 CCDC33 H3C2 CDT1 COX7A2L NRK SEMA6A FAM217B CCNB1 GNS PGM2L1 SPAM1 RGS9 TMEM164 SEC14L2 TRIL ENTPD1 TMEM238 SERPINI1 SPOCK1 RUMY1 KDELR3 KREMEN2 MCM10 RASGEF1A SLC7A8 SPDYE2B RIMS2 DHRS3 NRP2 CEP55 SCUBE2 TXNDC5 TGFBR1 CLCA2 PPFIA2 ICAM3 SCML2 ADAMTSL4 NUAK2 SELL S1PR3 SPRED1 AVIL CHRD VEPH1 GBX2 NTN1

Column: 12943_2022_1642_MOESM4_ESM.xlsx-maftools_BL-Supplementary_Table_S4_Detected_molecular_alterations_and_their_mutant_allele_frequencies_at_baseline_in_the_discovery_cohort
Caption: A total of **4**  Additional file 4: Supplementary Table S4. Detected molecular alterations and their mutant allele frequencies at baseline in the discovery cohort
Genes (150): TP73 H2AC11 CDH1 EPCAM FAT2 ARID1A CDKN1B CREBBP CBFB AFF3 LRP1B DNMT3A SYK ABCC11 ABCB1 NF2 DOT1L KDM5A KMT2C CARD11 RAD51C PALB2 FGFR2 ABL1 BCL2 ACVR1B TSC1 MPL PTEN SOX9 MDM2 ARID2 EP300 MAP2K4 MET TSHR FLT1 EGFR GAB2 CCNE1 GRIN2A FOXA1 CTCF ETV5 PTPN11 ERCC3 CDKN2B PABPC1 ITGB3 CCND3 RECQL4 FANCD2 JAK2 NOTCH1 MYC SF3B1 GATA3 AURKA VEGFA USH2A ARAF MSH2 GATA2 CCND1 FAT1 PIK3C2B GNAS RNF43 ERBB2 AKT3 KRAS MTOR RHOA TP53 CSF1R AXL BCL2L1 MSH6 TET2 RPS6KB1 CHEK1 ATM IKBKE IFNG EMSY PDCD1LG2 POLE ESR1 ARFGEF2 RAF1 FGF23 KEAP1 AR EXT2 SMARCA4 EPHA5 HSPD1 TOP1 CDKN2A EPHA3 PPM1D PSG2 IGF1R ARID1B SETD2 DAXX FLT4 CEBPA AKT1 CTNNB1 PIK3CA ERCC4 ATRX SLX4 ZFHX3 MAGI2 EZH2 NTHL1 BRCA2 LATS2 PMS2 HSP90AA1 TNFAIP3 IRS2 FGFR4 BRIP1 JAK1 IRF2 ALK DPYD DDR2 XRCC3 ZMAT3 MED12 PARP1 EXT1 PTCH1 AKT2 NOTCH3 TTF2 NTRK3 BLM ATR GALNT12 PIK3R2 FANCF FGFR1 FANCM CBL MAP3K1
